Source: Rummagene, which extracts columns of genes from supplementary tables. Genes are given as human symbols even where the study used another organism, and not in the table's order.

Genes (10): MMP9, VIM, HPSE, IL6, FN1, NOS3, EDNRA, SEMA3A, MMP2, GAPDH
Column: oncotarget-09-36185.nxml--Gene
Caption: nonspecific amplification products was excluded by melting curve analysis (primers are listed in Table **1**)  Real-time PCR primers used for gene expression analysisGAPDHHPSEαSMAVIMCOLL1TGFβIL6IL1βTNFαFNMMP9MMP2ET-1EDNRAeNOSiNOS

Paper: PMC6281411
